Paper: PMC9033586 (part 1 of 6)
Source: Rummagene, which extracts columns of genes from supplementary tables. Genes are given as human symbols even where the study used another organism, and not in the table's order.

Column: 41556_2022_866_MOESM4_ESM.xlsx-2-Unnamed_2
Caption: from nine patients with a neoplasm and nodal FL samples from ten patients (Fig. **1**)  Supplementary Tables 1–23
Genes (189): AANAT ABHD12 ADAMTS10 ANKDD1A ANKRD35 ARFGAP3 ARNT2 ATP1A3 B3GALT1 BCL2 C17orf100 CACNA2D1 CADM2 CAMK2N2 CARD11 CASKIN1 CCAR2 CCDC73 CCSER2 CD36 CDH20 CDH9 CEP350 CFAP43 CIROZ CLTC CMBL COL11A1 COL17A1 COL4A4 CREBBP CREBRF CSKMT DAPK1 DGKE DNHD1 DOK6 DPP4 DRAXIN DUSP7 DXO EBF1 EEIG1 EIF3G EPHA4 EXOC8 EXOSC2 EZH2 FAM178B FAM194C FAM216A FAT1 FAT4 FGF20 FGFBP1 FOXE3 FOXO1 FOXP4 GALNTL6 GDF9 GNAI1 GRIK1 H1-3 H3C11 H4C9 HASPIN HLA-DQB1 HNRNPAB HNRNPU HSD17B4 HVCN1 IKZF3 ILK INTS1 IRF8 KCNT1 KCNV1 KCTD8 KDM3B KIAA1217 KIF1C KMT2D KPRP KRT76 KSR2 LCN2 LRRC15 MANEA MAP2 MAP3K5 MAP3K9 MATN4 MED12L MEIS2 MGAM MLPH MPRIP MYH15 MYH7 MYO18A MYO5B MYOM1 MZF1 NAALADL2 NAV3 NCBP3 NHSL3 NPC1L1 OR51A7 PCDH9 PCDHA1 PDZD7 PEG3 PI3 PI4KB PIM1 PLIN4 PLXNA2 POM121L12 POU2AF1 PPP1R15B PPP4C PRDM10 PRICKLE2 PTPRK PUF60 PXN PYGO2 QSOX1 RAB11FIP5 RASGRF2 RAX RBM19 RBM38 RC3H1 RELN RFPL3 RIOK2 RUFY3 RUNX1T1 RYR2 S1PR1 SDR16C5 SDR39U1 SGF29 SHISA6 SHISA9 SIPA1L1 SLC14A2 SLC16A12 SLC6A7 SLC9C2 SMARCA4 SOCS1 SPATA2L SPEG SRSF2 STAT3 STAT6 SUGP1 SYNM TAF11 TAP1 TCIRG1 TLN2 TMEM26 TNFAIP3 TNFRSF14 TNRC6B TRHR TRIM16 TRIM23 TRIP12 TRMT9B TTN UBTF UGT2B4 UNC13D UNC5D VEZT VPS13C WDR53 WIF1 ZC3H13 ZMYND8 ZNF318 ZNF334 ZNF697 ZNF750

Column: 41556_2022_866_MOESM4_ESM.xlsx-3-Unnamed_1
Caption: from nine patients with a neoplasm and nodal FL samples from ten patients (Fig. **1**)  Supplementary Tables 1–23
Genes (588): A2M ABCB1 ABCD4 ABCG1 ABHD17A ABI3 ABLIM1 ACAP2 ACE ACKR1 ACTN4 ACTR2 ACVRL1 ADAM15 ADAMTS9 ADAR ADCY4 ADGRF5 ADGRG1 ADGRL4 ADM5 AFDN AHR AIF1L ALPL ANKRD29 ANKRD65 AP1S2 AP2S1 APLNR APOL3 APOLD1 AQP1 ARGLU1 ARHGAP18 ARHGAP26 ARHGAP29 ARHGAP31 ARHGDIB ARHGEF12 ARHGEF15 ARPC1B ARPC3 ARPC5L ASAP1 ATOX1 ATP11A ATP1A1 ATP8B1 ATRX B2M BAZ2B BCAM BEND7 BHLHE40 BMPR2 BNIP2 BST2 BTN3A2 BTNL9 C1orf115 C1orf54 C2CD4B CADPS2 CALCRL CAPZA2 CARD16 CARD8 CASKIN2 CAVIN2 CCDC50 CCDC68 CCDC69 CCDC85B CCL14 CCND3 CD109 CD2AP CD320 CD34 CD40 CD46 CD59 CD74 CD79B CD93 CDC37 CDC42EP3 CDH5 CEMIP2 CEP68 CFAP20 CFI CFLAR CLDN15 CLDN5 CLEC14A CLEC2B CLIC1 CLIC2 CLIC4 CMIP CMTM8 CNDP2 CNOT6L COL15A1 COL4A1 COL4A2 COTL1 COX17 CPD CPLX1 CPNE2 CPNE8 CRIM1 CRIP2 CRYBG3 CSF2RB CSRP2 CTNNA1 CTNNAL1 CTNNB1 CTNND1 CTSC CTSH CTTNBP2NL CX3CL1 CYB5A CYSLTR1 CYTH1 CYTL1 CYYR1 DEPP1 DHRS7B DIPK1B DIPK2B DNMT1 DOC2B DOCK4 DOCK9 DUSP23 DUSP6 ECE1 ECSCR EDN1 EFNA1 EFNB2 EGFL7 EGLN1 EHD4 EIF2AK2 EIF2S2 ELF1 ELK3 ELMO1 EMCN ENG ENPP2 ENTPD1 ENY2 EPAS1 ERG ESAM ETS1 ETS2 EVA1C EXOC3L2 EXOC6 F2R FAM107A FAM110D FAM13C FAM167B FAM241A FCGRT FCHO2 FEZ2 FGD5 FIS1 FKBP1A FKBP9 FLI1 FLOT1 FLT1 FNBP1L FNIP2 FOXC1 FRYL FSCN1 FXYD5 FYN FZD4 GALNT18 GARRE1 GASK1B GBP1 GBP4 GFOD2 GIMAP1 GIMAP4 GIMAP6 GIMAP7 GIMAP8 GJA1 GMFG GNAI2 GNAQ GNG11 GNG5 GPR146 GRAMD1A GSDMD GUK1 H2AC6 HAPLN3 HBEGF HDAC1 HDAC7 HEG1 HERPUD1 HES1 HHEX HIF1A HINT1 HIP1 HIPK3 HLA-A HLA-B HLA-C HLA-DMA HLA-DMB HLA-DPA1 HLA-DPB1 HLA-DQA1 HLA-DQB1 HLA-DRA HLA-DRB1 HLA-DRB5 HLA-E HLA-F HOXB4 HOXB7 HPCAL1 HSD17B11 HSPG2 HYAL2 ICA1 ICAM1 ICAM2 ID1 ID3 IFI16 IFI27 IFI44 IFI44L IFI6 IFIH1 IFIT1 IFIT3 IFITM1 IFITM2 IFNAR1 IFNGR1 IGFBP2 IGFBP4 IL33 IL3RA IMP3 INHBB INPP1 INSR IQGAP1 ISG15 ITGA1 ITGA5 ITGA6 ITGB4 ITM2A ITPRID2 IVNS1ABP JAK1 JAM2 JCAD KANK3 KBTBD2 KCTD12 KDR KLF7 KLHL5 KTN1 LAP3 LAPTM4B LDB2 LEPROTL1 LIFR LIMCH1 LIMS2 LMCD1 LMO2 LPAR6 LRRC32 LRRFIP1 LUZP1 LXN LY6E LYL1 MACF1 MAGI1 MALL MAP1LC3B MAP3K11 MAP3K13 MAP4K4 MAPK3 MARCKSL1 MAST4 MCF2L MCTP1 MECOM MEF2A MEF2C MEOX1 MEOX2 MET MFNG MGLL MGST2 MIS18BP1 MLEC MMRN2 MRPL17 MRPL33 MRTFB MSN MT-ND5 MTUS1 MX1 MYCT1 MYH9 MYL12A MYO6 NAA10 NAA38 NANS NBDY NCK1 NCOA7 NDRG1 NDST1 NECAP2 NECTIN2 NEDD9 NES NHERF2 NKTR NOP10 NOSTRIN NOTCH4 NPC2 NPDC1 NQO1 NR5A2 NRN1 NRP1 NUDCD1 NUDT14 OCIAD2 OLFM1 ORAI1 OSTF1 PALMD PARP14 PARP9 PARVB PAXX PCDH17 PDGFB PDLIM1 PDLIM5 PECAM1 PHACTR2 PHACTR4 PHKB PICALM PIK3C2A PIK3R3 PIM3 PITPNC1 PKP4 PLAAT3 PLCB1 PLCB4 PLEKHA1 PLEKHG1 PLK2 PLS3 PLSCR1 PLVAP PLXND1 PML PNP PODXL POLE4 POMP PPA1 PPP2R5A PRCP PREX2 PRKCH PRMT1 PRSS23 PRXL2A PSMB8 PSMB9 PSME2 PTBP3 PTMA PTPN12 PTPRB PTPRG PTPRM PTTG1IP RAB11A RAB13 RAC1 RAI14 RAMP2 RAMP3 RAPGEF2 RAPGEF3 RAPGEF5 RASAL2 RASIP1 RB1 RBM17 RBMS2 RBP5 RBP7 RCN1 RDX RELL1 RESF1 RFLNB RGCC RGL2 RHOA RHOC RIGI RILPL2 RIOX2 RIPOR1 RNASE1 RNF145 RNF213 ROBO4 RPGR S100A16 S1PR1 SAMD9L SASH1 SAT1 SAV1 SCARB1 SCARF1 SDCBP SEC11C SEC14L1 SELENOH SELENOW SELP SERBP1 SERINC3 SERPINB6 SERPINH1 SGK1 SH2D3C SH3BGRL2 SH3BP5 SH3GLB1 SHANK3 SHE SHISA5 SINHCAF SIPA1L2 SLC39A10 SLC3A2 SLC44A2 SLC8A1 SLCO2A1 SLFN5 SMAGP SNAI1 SNAP23 SNRK SNX3 SOCS2 SORBS2 SOS1 SOX17 SOX18 SP100 SP110 SPARC SPARCL1 SPCS3 SPNS2 SPP1 SPRY1 SPTBN1 SPTLC2 SRGN SRP14 SRSF4 STIM2 STING1 STOM SVIP SWAP70 SYNE2 SYNGR2 SYNPO TACC1 TAGLN2 TAMALIN TAP1 TAP2 TAPBP TBC1D1 TBC1D15 TCF4 TCIM TCN2 TEK TES TESC TGFBR2 THSD7A TIE1 TIMMDC1 TJP1 TM4SF1 TM4SF18 TMCC3 TMEM204 TMEM219 TMEM255B TMEM273 TMEM88 TMOD3 TMSB10 TMSB4X TNFAIP1 TNFRSF10D TNFRSF1B TNFSF10 TPD52L1 TPM3 TRIB1 TRIB2 TRIM22 TSC22D1 TSPAN12 TSPAN13 TSPAN18 TSPAN7 TXNIP UACA UBALD2 UBE2J1 UGCG UPP1 UTRN VAMP5 VASP VSIR VWA1 VWF WARS1 WDFY1 WNK1 WWTR1 XAF1 XRN2 YES1 YPEL2 YWHAB YWHAH ZNF385D

Column: 41556_2022_866_MOESM4_ESM.xlsx-3-Unnamed_7
Caption: from nine patients with a neoplasm and nodal FL samples from ten patients (Fig. **1**)  Supplementary Tables 1–23
Genes (510): AAK1 ABHD2 ACKR3 ACKR4 ACKR5 ACTN1 ADAM10 ADAM9 ADD3 ADIRF AFAP1L1 AKAP12 AKR1C1 AKR1C2 AKR1C3 ALDH2 ALDH3A2 ANGPT2 ANXA2 ANXA5 AP1S2 APP ARHGAP29 ARID5B ARL2 ARL4A ARL6IP1 ARPC5L ART4 ATF6 ATP5F1E B3GNT2 BACE2 BBLN BCAP29 BCAR1 BEX3 BEX4 BHMT2 BIRC3 BLCAP BMP2 BMP2K BMX BORCS7 BTBD3 BZW1 C12orf75 C2CD4B CALCRL CALM1 CALR CAMKK2 CAPG CAPNS1 CARD16 CARHSP1 CASK CASP4 CAV1 CAV2 CAVIN2 CBX3 CCDC25 CCDC3 CCDC47 CCL16 CCL2 CCL21 CCND1 CD151 CD200 CD36 CD47 CD55 CD59 CD9 CDC42EP5 CDV3 CFL1 CISD1 CITED4 CLDN5 CLU CMTM3 CNKSR3 CNN3 COL12A1 COLEC12 COX17 COX6A1 COX6C CRACR2B CREM CSF2RB CSGALNACT1 CTHRC1 CTSD CTSS CTSZ CXCL2 CXCL3 CYB5R3 DAAM1 DBI DDX10 DECR1 DKK3 DLGAP4 DNAJB4 DNAJB6 DPP4 DSP DUSP5 ECSCR EDEM2 EDN1 EDNRB EFEMP1 EFNA1 EFNB2 EGFL7 EGLN3 EHD1 ELK3 EMID1 ENTREP1 EPHA2 EPHB4 ERG ERICH1 EXOC6 F8 FABP4 FABP5 FAM107B FAM171B FAM43A FAM89A FARP1 FBLIM1 FDPS FDX1 FILIP1L FLNC FLRT2 FLT4 FMOD FN1 FOXC2 FOXP1 FRMD4B FTH1 FXYD6 FZD6 GABARAPL2 GADD45GIP1 GALNT1 GAPDH GATA2 GFUS GGA1 GJA1 GJA4 GLIPR2 GLS GMFG GNAI2 GNG12 GNG5 GPM6A GPR146 GPRC5B GRN GSDMD GSTO1 GUCY1A1 GUK1 GUSB GYPC H3-3A HAPLN3 HDGFL3 HEBP1 HERC2 HHEX HINT1 HLA-A HLA-E HMGN1 HMGN3 HMOX2 HOMER3 HOXD10 HOXD8 HOXD9 HSD3B7 HSPB1 HYAL2 ICAM2 IER3 IER5 IL32 IL33 INO80C INSIG2 IPO11 IRX3 ITGAV ITGB4 ITM2C ITPR2 JUP KANK3 KIFAP3 KLF6 KLHL4 KRAS KRT18 LAMA4 LAPTM5 LAYN LBR LDB2 LDLR LGALS9 LIMS1 LITAF LMO2 LRMDA LTC4S LY96 LYN LYRM1 MACF1 MAF MAML2 MAOA MAP1LC3A MAP3K1 MARCKS MARCKSL1 MCFD2 MCTP2 MDFIC MDK MED10 MEIS2 MET MGST2 MMRN1 MPP1 MPP7 MRC1 MRPL52 MRPL57 MRPS6 MSANTD3 MYCT1 MYH10 MYL12A MYL12B MYL6 MYL6B MZT2A NAXE NCEH1 NDUFA3 NDUFB2 NDUFC1 NFAT5 NFATC1 NFE2L3 NFKB1 NFKB2 NFKBIA NICOL1 NINJ1 NNMT NR2F1 NRN1 NRP2 NT5E NTAN1 NTS NUCB1 NUDT4 NXN OAZ1 ODC1 ODF2L OST4 PAK2 PALM PARD6G PCBD1 PDE1A PDE4B PDGFC PDIA6 PDLIM1 PDLIM3 PDLIM4 PDPN PEPD PERP PFDN1 PFN1 PGM2L1 PGM5 PGRMC1 PHLDB2 PIEZO1 PIM3 PISD PKHD1L1 PKIG PLA1A PLA2G4A PLA2G4C PLAAT3 PLAAT4 PLEKHO2 PLSCR1 PLSCR4 PLXNA2 PMEPA1 PNP POLB POLE4 POLR2I POLR2L PON2 POR PPFIBP1 PPIA PPP1R14B PPP1R2 PPP1R9A PPP3CA PRCP PRDX1 PRELID1 PRKAR1B PROCR PROX1 PRPSAP1 PTGS2 PTMS PTPN14 PTPRE PTS RAB11A RAB11FIP1 RADIL RAI14 RALB RALGAPA2 RALGDS RAMP2 RAMP3 RAP1B RAPGEF5 RASGRP3 RASIP1 RASSF9 RBP1 RCAN1 REEP3 RELB REXO2 RFK RGS16 RGS3 RHOJ RNF19B ROBO3 ROMO1 S100A10 S100A16 S1PR1 SAMD4A SARAF SBDS SBNO2 SCAND1 SDC4 SDCBP SELENON SEMA3A SEMA3D SEMA4C SEMA6A SERPINB1 SERPINB9 SFT2D2 SGK3 SH3BGRL3 SHC1 SHC2 SIPA1L1 SIRPA SIRT2 SLC24A1 SLC25A29 SLC38A1 SLC38A2 SLC41A1 SLC41A3 SLC5A3 SLC7A1 SMAD1 SMIM10L1 SMIM12 SNCAIP SNCG SNX2 SOX4 SOX7 SPHK1 SPPL2A SPTLC2 SQSTM1 SRGAP3 SSH1 ST6GAL1 STAB1 STARD7 STMN1 STOM STON2 STX7 STXBP6 SULF2 SVIL SVIP SYNGR2 SYPL1 TAMALIN TAX1BP3 TBX1 TCEAL3 TCEAL9 TCTN3 TFF3 TFPI TGFB1 TGFB2 TGM2 THBD THEM6 TIE1 TIPE1 TIPE3 TLE1 TLR4 TM7SF3 TMBIM1 TMEM120A TMEM123 TMEM205 TMEM255B TMEM54 TMEM70 TMEM87B TMOD1 TMSB10 TNFAIP1 TNFAIP3 TNFRSF11A TNFRSF14 TNFRSF4 TNFSF10 TNIP2 TPBG TPM3 TPM4 TPST2 TRAPPC1 TRAPPC6A TRIB3 TRIOBP TSPAN14 TSPAN5 TSPO TTC9 TTF1 TTN TUBA1A TUBB TUBB6 UBR3 UGP2 UNC5B UQCR11 VAMP8 VIM VPS35L VSIR WARS1 WSB1 WWTR1 YBX1 YES1 YWHAH ZDHHC14 ZFAND6 ZMYND8 ZNF467 ZNF706

Column: 41556_2022_866_MOESM4_ESM.xlsx-3-Unnamed_13
Caption: from nine patients with a neoplasm and nodal FL samples from ten patients (Fig. **1**)  Supplementary Tables 1–23
Genes (511): ABCA10 ABCA6 ABCA8 ABCA9 ABCC9 ABHD14A ABI3BP ABL1 ACADVL ACTA2 ADAMTS1 ADAMTSL3 ADCY3 ADD3 ADH1B ADH5 ADI1 ADM AEBP1 AHI1 AHNAK AKAP13 ALDH1A1 ANG ANGPTL1 ANGPTL2 ANGPTL4 ANK2 ANTXR1 ANTXR2 ANXA1 ANXA5 ANXA6 APOD APOE AR ARHGAP10 ARHGAP21 ARL6IP5 ASPN ATF3 ATP5MC3 AXL AZI2 B4GALT1 BASP1 BDH2 BGN BICC1 BIN1 BLVRB BOC BTG2 BTG3 C11orf96 C12orf57 C16orf89 C17orf58 C1QTNF1 C1R C1S C3 C5orf15 C7 CALD1 CALM2 CAMK2N1 CAT CAVIN3 CBR1 CBX6 CCDC102B CCDC107 CCDC71L CCDC80 CCL2 CCL21 CCN1 CCN2 CCN5 CCND2 CD164 CD248 CD302 CD44 CD63 CD99 CDH11 CDKN1C CEBPB CEBPD CELF2 CERCAM CES1 CFD CFH CHCHD10 CHPT1 CHRDL1 CILP CKB CKS1B CLEC11A CLEC3B CLMP CMBL COL12A1 COL14A1 COL18A1 COL1A1 COL1A2 COL3A1 COL5A1 COL5A2 COL6A1 COL6A2 COL6A3 COLEC12 COPZ2 COXFA4L2 CPE CPED1 CPQ CPVL CRABP2 CREG1 CRIP1 CRISPLD2 CRYAB CSF1 CSRP1 CST3 CTSF CTSK CTSL CXCL12 CXCL14 CYBA CYBRD1 CYCS CYGB DCLK1 DCN DDAH2 DDR2 DHRS3 DNAJB1 DPT DSE DST DSTN DTWD1 EBF1 EBF2 ECM2 EEA1 EFEMP1 EFEMP2 EGFR EGR1 EID1 EIF1B EIF4A3 ELN EMILIN1 EMP3 EPB41L2 EPHX1 EPS8 ERRFI1 ESD F10 F3 FAM13A FAM3C FBLN1 FBLN2 FBLN5 FBN1 FBXO17 FGF7 FGFR1 FGL2 FHL1 FHL2 FILIP1 FILIP1L FLNA FMO2 FN1 FOS FOSB FRMD6 FRZB FST FSTL1 FSTL3 FTH1 FTL FXYD1 GADD45B GAMT GAS1 GAS6 GAS7 GCSH GEM GFPT2 GGT5 GLG1 GLT8D2 GOLIM4 GPC3 GPNMB GPRC5A GPX3 GPX4 GPX8 GSN GSTM3 GUCY1A1 H2AJ HAS2 HCFC1R1 HDDC2 HES4 HIC1 HMGN2 HNMT HSPA1B HSPB2 HSPB6 HTRA1 HTRA3 IAH1 ID4 IDS IER5L IFI27L2 IGF1 IGFBP3 IGFBP5 IGFBP6 IGSF10 ILK INAFM1 INTS6 ISLR ITGB5 ITIH5 JDP2 JUN JUNB JUND KANK2 KCNE4 KLF9 LAMA2 LAMA4 LAMB1 LAMC1 LAPTM4A LARP6 LBH LDAF1 LDHB LGALS1 LGALS3 LGALS3BP LHFPL6 LIMA1 LMNA LMO4 LMOD1 LPP LRP1 LRRN4CL LSP1 LTBP3 LTBP4 LUM MAFB MAP1A MAP1B MAP3K20 MAP7D3 MAT2A MEDAG METRNL MFAP4 MFAP5 MFGE8 MGP MGST1 MMP2 MMP23B MPZL1 MRC2 MRGPRF MT1A MT1E MT1M MT1X MT2A MXRA5 MXRA7 MXRA8 MYADM MYC MYL9 MYLK MYOC NABP1 NBL1 NDN NDRG2 NEGR1 NENF NEXN NFE2L2 NFIA NFIC NFIL3 NFIX NIBAN1 NID1 NOTCH2 NOTCH3 NOVA1 NQO2 NR2F2 NR3C1 NR4A1 NR4A2 NR4A3 NT5C NTRK2 NUCKS1 NUPR1 OAF OAT OGFRL1 OGN OLFML1 OLFML3 OMD P4HA2 PALLD PBX1 PCOLCE PCOLCE2 PCYOX1 PDE5A PDGFA PDGFRA PDGFRB PDGFRL PDK4 PDLIM2 PDLIM7 PEBP1 PGF PHGDH PHLDA1 PHLDA2 PHLDA3 PHLDB1 PI16 PID1 PIK3R1 PIM1 PIP4P2 PKD2 PKDCC PLAC9 PLAGL1 PLAU PLBD1 PLD3 PLEKHA4 PLEKHA5 PLEKHH2 PLP2 PLPP3 PLTP PLXDC2 PMEPA1 PMP22 PNRC1 PODN POGLUT3 PPP1R12B PRDX6 PRELP PRKG1 PRNP PROCR PRRX1 PRRX2 PSAP PTEN PTGDS PTN RAB34 RARRES1 RARRES2 RASD1 RASSF8 RBBP7 RBMS1 RBMS3 RBPJ RCN3 RGS10 RHOB RHOBTB3 RHOQ RND3 RNF24 RSPO3 RTN4 RUNX1T1 S100A11 S100A4 S100A6 SCARA5 SCPEP1 SDC2 SELENBP1 SELENOP SERPINE2 SERPINF1 SERPING1 SFRP1 SFRP2 SFRP4 SGCB SGCE SH3PXD2A SLIT2 SLIT3 SMIM14 SMOC2 SNX21 SNX9 SOD2 SOD3 SPART SPATA6 SPATS2L SPOCK1 SPON2 SPSB1 SRPX SSBP2 SSPN STEAP4 SVEP1 SYNPO2 TAGLN TENT5A TGFB1I1 THBS1 THBS2 THY1 TIMP1 TIMP2 TIMP3 TIPARP TMEM176A TMEM176B TMEM98 TMT1A TNFAIP2 TNFAIP6 TNFRSF12A TNFSF13B TNNT3 TNS1 TNXB TOB1 TPM1 TPM2 TPPP3 TRIP10 TRIP6 TSC22D3 TTC3 TUBA1A TWIST2 UAP1 UBA2 UGDH USP53 VASN VCAN VCL VEGFA VEGFB WNT11 WTIP XBP1 ZCCHC24 ZEB2 ZFHX3 ZFP36 ZFP36L1 ZFP36L2 ZNF106 ZNF331 ZNF503

Column: 41556_2022_866_MOESM4_ESM.xlsx-4-Unnamed_1
Caption: from nine patients with a neoplasm and nodal FL samples from ten patients (Fig. **1**)  Supplementary Tables 1–23
Genes (285): A2M AAK1 ABCB1 ABHD17A ACE ACTN4 ADAM15 ADAMTS1 ADAMTS6 ADD1 ADGRF5 AFDN AGPAT1 AGRN AIF1L ALPL ANXA3 AOPEP APLP2 APP AQP7 ARHGAP5 ARL15 ASS1 ATP13A3 ATP1B3 ATP5PF AZIN1 BMPR2 BST2 BTNL9 C8orf33 CALD1 CALM1 CAPZA2 CAV1 CAV2 CAVIN3 CCDC3 CCDC88A CCND1 CCPG1 CCSER2 CD46 CD58 CD81 CD9 CDC42BPA CDC50A CDH5 CFAP36 CITED4 CLEC14A CLIC4 CLIC5 CMTM8 CNOT6L COBLL1 COL4A1 COL4A2 COMMD2 CRIP1 CRIP2 CRYBG3 CTNNB1 CX3CL1 CXCL12 CYB561 CYB5R3 DDIT4 DEPP1 DGKE DHRS3 DLL4 DOCK6 DST DSTN EDN1 EDNRB EFCAB14 EFNA1 EFNB2 EIF4G2 ELN EMCN EMP2 EMP3 EPAS1 EPHA4 EPS8 ERC1 ESAM FAM107A FBLN2 FBLN5 FBN1 FCN3 FDPS FGF2 FILIP1 FILIP1L FLT1 FN1 FRMD4B FRYL FUT8 GARRE1 GAS6 GATA2 GIMAP1 GIMAP4 GIMAP7 GIT2 GJA4 GJA5 GLUL GNAS GNB1 GPRC5B H3-3A HBEGF HECW2 HEG1 HES4 HEY1 HLX HSPA12B HSPG2 ICAM2 ID1 IFI6 IFIT3 IGFBP3 IL32 INSR IQCK ISG15 ITGA1 ITGB1 ITPR2 ITPRID2 ITSN2 JAG1 JAG2 KCNN3 KDR KIAA1671 KLF2 KLF3 KNOP1 LEPROTL1 LGALS1 LIMCH1 LIMS2 LPCAT2 LPP LRP6 LSR LTBP4 LTC4S MAP1B MAP4 MAST4 MECOM MEF2A MGST3 MLEC MMP2 MRPL33 MSX1 MTSS1 MTUS1 MYCT1 MYL12B MYL9 MYO1B NCKAP1 NES NHERF2 NOTCH4 NPTN NR4A1 NTHL1 NUMB OCIAD2 ORAI1 PALMD PAXX PCMTD1 PCNX1 PCSK5 PDCD4 PDGFB PDGFD PGRMC2 PIK3C2A PIK3C2B PIK3R3 PINK1 PKIG PKN3 PLCB1 PLCG2 PLLP PLPP1 PLPP3 PLS3 PLXNA2 PLXND1 PODXL PPA1 PPP1CB PPP1R14A PREX1 PTP4A3 PTPN12 PTPN14 PTPRB PTPRG RALGAPA1 RAMP2 RAPGEF1 RAPGEF2 RAPGEF5 RASGRF2 RDX RGCC RGS3 RHOB RHOC RNASE1 RRAS RUNDC3B RUNX1T1 S100A4 S100A6 SAT1 SEMA3G SGK1 SIPA1L2 SKIL SLC12A2 SLC14A1 SLC6A6 SNX3 SOS1 SOX17 SOX18 SPEN SPTAN1 SRGN SRP14 SSUH2 STMN1 STOM SYNE1 SYNE2 SYNJ2 SYNPO SYT11 TBC1D1 TBX3 TCIM THSD7A TIE1 TIMP2 TIMP3 TLE5 TM4SF1 TM9SF2 TMEM47 TNFRSF4 TSC22D1 TSPAN2 UACA UBE2J1 UNC5B UTRN VASH1 VEGFC XAF1 ZBTB38 ZDHHC20 ZEB1 ZNF704

Column: 41556_2022_866_MOESM4_ESM.xlsx-4-Unnamed_7
Caption: from nine patients with a neoplasm and nodal FL samples from ten patients (Fig. **1**)  Supplementary Tables 1–23
Genes (98): A2M APOLD1 AQP1 ARHGAP18 ARHGAP29 ASS1 ATOH8 BTNL9 C11orf96 C1orf54 CA4 CARHSP1 CAVIN2 CCDC85B CCND1 CD200 CD300LG CD320 CD36 CD74 CFAP20 COL15A1 CTSH CX3CL1 DLL1 EGFL7 EHD4 EMCN EPHX1 ETS1 F2RL3 FAM110D FAM13C FAM167B FCN3 FLT1 FXYD6 GMFG GNG11 GPIHBP1 GPR146 GSN GYPC HLA-A HLA-B HLA-C HLA-F IGFBP2 IGFBP4 INHBB INMT ITGA1 ITGA6 ITIH5 ITM2A ITM2B IVNS1ABP KANK3 KDR LDB2 MCF2L MEF2C MGLL MLEC MT1X MT2A NES NEURL1B NOSTRIN NRP1 OSBPL1A PCDH17 PLAU PLPP3 PLVAP PRMT1 RBP7 RDX RFLNB RGCC SEC14L1 SELENOP SGK1 SLCO2A1 SNAI1 SPRY1 STC1 TCIM TM4SF18 TMEM204 TMEM88 TSC22D1 TSPAN13 TUBA1B TXNIP VAMP5 VSIR YWHAH

Column: 41556_2022_866_MOESM4_ESM.xlsx-4-Unnamed_13
Caption: from nine patients with a neoplasm and nodal FL samples from ten patients (Fig. **1**)  Supplementary Tables 1–23
Genes (255): ABCD4 ACKR1 ACTG1 ACTN1 ADAMTS4 ADAMTS9 ADGRG6 ADIRF AGPAT2 AKAP12 AKR1C3 ALDH2 ANGPT2 ANKRD65 ANXA4 AP2S1 ARHGAP26 ARL4A ARL4C ASPH BACE2 BASP1 BIRC3 BZW2 C1orf21 C2CD4B C7 CARMIL1 CCDC68 CCL14 CCL2 CCL23 CCN2 CCNI CD14 CD24 CD63 CDC42EP3 CDKN3 CEBPD CELF2 CEMIP2 CFI CH25H CISD1 CLDN15 CLEC7A CLU CNIH1 CNKSR3 COTL1 CPE CPVL CPXM2 CSF2RB CSRP2 CST3 CTHRC1 CTNNAL1 CTSC CTSS CTTNBP2 CXCL2 CYP1B1 CYTL1 DAAM1 DDT DIXDC1 DNAJA1 DNASE1L3 DOC2B DRC9 DUSP23 EEF1A1 EEF1B2 EGLN3 EHD1 ENPP2 EPB41L3 ERP29 EVA1C F2R FABP5 FCGRT FKBP11 FKBP1A FOXC1 FTL G0S2 GABRA2 GALNT1 GAPDH GNG12 GUCY1B1 HAPLN3 HHEX HIF1A HIPK3 HLA-DPA1 HLA-DPB1 HLA-DQA1 HLA-DQA2 HLA-DRA HLA-DRB1 HLA-DRB5 HMGN3 HSD3B7 HSPB8 ICAM1 IER3 IL1R1 IL2RG IL33 IL3RA IL6 IL6ST IRF1 KIAA0040 KLHL3 KRT18 LIFR LIMS1 LITAF LRATD2 LRG1 LRRC1 LRRFIP2 LY6E LYST MADCAM1 MAP3K8 MARCKS MARCKSL1 MCUB MEOX1 MEOX2 MMRN1 MT-CO1 MTHFD2 MYH11 MYL12A MYOF MYRIP NACA NAMPT NARF NCEH1 NCOA7 NFKBIA NFKBIZ NNMT NPC2 NPM1 NR2F1 NR2F2 NRN1 NUPR1 OLFM1 PABPC1 PCBD1 PDIA5 PDLIM1 PDLIM4 PERP PHLDA1 PIM3 PLA1A PLSCR1 PLSCR4 PMAIP1 POLR2L PPP1R15A PRCP PRDX4 PRKAG2 PRXL2A PTAFR PTGDS PTGES RAB11FIP1 RAB13 RAB3C RACK1 RALGAPA2 RALGDS RARRES2 RASA4 RASSF9 RBP5 RELL1 RGS16 RHOU RPGR RSPO3 S100A10 S100A13 SDCBP SELE SELENOM SELENOW SELP SEMA6A SERPINB1 SERPINB9 SFRP1 SH3BP5 SHC1 SLAMF1 SLC8A1 SLPI SMAD1 SNCA SNCG SNTB2 SOD2 SPARCL1 SPHK1 SPP1 SRGAP1 STAB1 SVIL TACR1 TBC1D4 TESC TFPI TGFBR3 THBS1 THY1 TIMP1 TLL1 TMEM176A TMEM176B TMEM70 TNFAIP3 TNFRSF10D TNFRSF1A TNFSF10 TPD52L1 TPT1 TRIB1 TRIM16 TSPAN4 TSPAN7 TUBB6 TYMP UGCG UPP1 VCAM1 VMP1 VWF YBX3 YPEL2 ZFAND5 ZNF267 ZNF385D

Column: 41556_2022_866_MOESM4_ESM.xlsx-5-Unnamed_1
Caption: from nine patients with a neoplasm and nodal FL samples from ten patients (Fig. **1**)  Supplementary Tables 1–23
Genes (275): A2M AAK1 ABL2 ACE ACTN4 ADAM15 ADAMTS1 ADAMTS6 ADD1 ADGRF5 ADRA2C AGPAT1 AGRN AIF1L ALPL ANXA3 AOPEP APLP2 ARGLU1 ARHGAP4 ARID5A ARID5B ARL15 ARL6IP5 ASS1 ATP13A3 ATP1B3 ATP5PF AZIN1 BCAP29 BMP4 BMPR2 BMX BST2 C8orf33 CALD1 CALM1 CAPZA2 CARD16 CAV1 CAV2 CAVIN3 CCDC3 CCDC88A CCN1 CCN2 CCSER2 CD46 CD58 CD9 CDC42BPA CDH13 CDH5 CFAP36 CFH CLDN5 CLEC14A CLIC5 CLU COBLL1 CRIP1 CRIP2 CSRP1 CTTNBP2NL CXCL12 CXCL2 CYB5R3 DAP DEPP1 DHRS3 DLL4 DST DSTN DYNLT3 ECE1 EDN1 EFNA1 EFNB2 ELN EMP2 EMP3 EPAS1 EPHA4 ERC1 EXOC6 FABP4 FAM107A FAM89A FBLN2 FBLN5 FBN1 FDPS FEZ2 FGF2 FGL2 FILIP1 FILIP1L FLNA FLNB FN1 FNBP1 FRMD4B FRYL FUT8 GABARAPL1 GABARAPL2 GARRE1 GAS6 GATA2 GFOD1 GIMAP1 GIMAP4 GIMAP7 GJA4 GJA5 GLUL GNAQ GNAS GPRC5B GUCY1A1 HEG1 HES4 HEY1 HSD17B12 ICAM2 ID1 IFI44L IFI6 IFIT1 IFIT3 IFITM1 IFITM2 IFITM3 IGFBP3 IL32 ISG15 ITGA5 ITGB1 ITPR2 ITPRID2 ITSN2 JAG1 JAG2 KCNN3 KCTD12 KIAA1671 KLF2 LGALS1 LGALS3BP LIMA1 LIMCH1 LIMS2 LMO2 LPCAT2 LPP LRP6 LTA4H LTBP4 LTC4S MANSC1 MAP1B MAP4 MAST4 MCTP1 MDK MECOM MET MGP MMP2 MMRN2 MRPL17 MSRB3 MTUS1 MX1 MYCT1 MYL12B MYL9 MYO1C NAA10 NCKAP1 NHERF2 NICOL1 NOTCH4 NPTN NUAK1 NUDT4 OCIAD2 ORAI1 PALMD PCMTD1 PCSK5 PDCD4 PDGFD PGRMC2 PIK3C2A PIK3C2B PIK3R3 PKIG PKN3 PLAC9 PLCG2 PLEC PLLP PLPP1 PLS3 PODXL POMP PPA1 PPP1CB PPP1R14A PTPN14 PTPRB PTPRG PTPRM RALGAPA1 RAMP2 RAPGEF1 RAPGEF5 RGS3 RHOB RHOC RNASE1 RNF144B RRAS RSAD2 RUNX1T1 S100A11 S100A6 S1PR1 SAT1 SEC11C SEMA3G SERPINE2 SHE SIPA1L2 SKIL SLC14A1 SMAD6 SOS1 SOX17 SOX18 SPECC1 SPTAN1 SRGN SRP14 STK38L STMN1 STOM STX12 SULF1 SWAP70 SYNJ2 SYNPO SYT11 TAGLN TAGLN2 TBC1D1 TGM2 THSD7A TIMP2 TIMP3 TLE5 TM4SF1 TM6SF1 TMEM47 TNFRSF12A TSPAN2 TSPO TUSC3 UACA UTRN VEGFC VIM XAF1 ZBTB38

Column: 41556_2022_866_MOESM4_ESM.xlsx-5-Unnamed_7
Caption: from nine patients with a neoplasm and nodal FL samples from ten patients (Fig. **1**)  Supplementary Tables 1–23
Genes (324): AAK1 ABCB1 ACE ACTN4 ADAMTS6 ADCY4 ADD1 ADGRF5 ADRA2C AFDN AGPAT1 AIF1L ALPL AMD1 ANO6 ANXA2 ANXA3 AOPEP APOA1 APOL1 APOL3 APOL4 AQP7 ARHGAP31 ARID5B ARL2BP ARL6IP5 ARMH4 ARPC2 ASRGL1 ASS1 ATF3 ATP13A3 ATP1A1 ATP1B3 ATP5PF ATP8A1 ATP8B1 AZIN1 BLOC1S1 BST2 BTG2 BTNL9 C8orf33 CALD1 CAPZA2 CARD6 CAV1 CAVIN1 CAVIN3 CCDC88A CCDC88C CCDC91 CCSER2 CD2AP CD34 CD46 CD58 CD81 CD9 CDC42EP1 CDC50A CDH5 CDK19 CDKN1B CDKN2D CEP85L CFAP36 CITED4 CLDN15 CLIC3 CLIC4 CLIC5 CNKSR3 COBLL1 COL10A1 COX17 COX5A CRIP1 CRIP2 CRYBG3 CSNK1A1 CSNK2A2 CWC27 CX3CL1 CXCL12 DACH1 DBI DDAH2 DEPP1 DGKE DSTN DYNC1LI2 DYNLT3 EDN1 EEF1E1 EFNB1 EFNB2 EIF4G2 ELF1 EMP2 EMP3 ENAH EPHA4 EPS8 ERC1 ESAM FAM89A FAT4 FBXO34 FCN3 FES FN1 FNBP1 FOS FOXP1 FRMD4A FRMD4B FRYL FUT8 GABARAPL1 GADD45A GADD45B GAS6 GATA2 GCNT1 GIMAP1 GIMAP4 GJA4 GLRX GLUL GNAS GNB1 GPRC5B GSTO1 GULP1 H1-2 H3-3A H4C3 HABP4 HBEGF HECW2 HES4 HEY1 HMGXB3 HSPA12B HSPA1B HSPB1 ICAM2 ID1 IER2 IFI27 IFI6 IFIT1 IFIT2 IFIT3 IFITM1 IFITM3 IL32 IQCK ISG15 ITPKB ITPRID2 ITSN2 JAG1 JAG2 JUNB JUND KCNN3 KIAA1671 KLF13 KLF2 KLF3 KLF4 KNOP1 KRT10 LAP3 LARP7 LGALS1 LGALS3 LIMS2 LPCAT2 LRP6 LTBP4 LTC4S LYL1 MAP1B MAP4 MAST4 MECOM MEF2A MIDN MMP2 MRPL33 MSX1 MTCH1 MTURN MTUS1 MXRA7 MYCT1 NDFIP1 NDRG4 NDUFC2 NEBL NEDD9 NENF NFIX NHERF2 NR4A1 NRGN NTHL1 NTPCR NUCKS1 NUDT14 OCIAD2 ORAI1 OSBPL8 PALMD PAXX PCMTD1 PCSK5 PDGFB PFDN1 PGRMC2 PHACTR4 PHLDA3 PI16 PIK3R3 PKN3 PLCB4 PLEKHF2 PLLP PLPP1 PLPP2 PLS3 PODXL PPA1 PPARG PPP1R14A PREX1 PRICKLE1 PRXL2C PSIP1 PTMA PTP4A3 PTPN14 PTPRB PTTG1IP RAB2A RAC1 RAI2 RALA RALGAPA1 RAMP2 RAPGEF3 RASSF9 RDX RHOA RHOB RHOC RNF5 RRAS RUNDC3B RUNX1T1 S100A4 S100A6 SEC11C SEMA3G SERPINE2 SESTD1 SGK1 SIPA1L2 SKIL SLC12A2 SLC48A1 SLC6A6 SMC3 SMS SNX3 SOS1 SOX17 SP100 SP110 SPEN SPTAN1 SRGN SRP14 SSUH2 STK38L STMN1 STOM SYNE1 SYNE2 SYNPO TACC1 TAGLN2 TAX1BP1 TBC1D1 TBX3 TCN2 THSD1 TIE1 TIMP3 TLE4 TLE5 TM4SF1 TM9SF2 TMEM140 TMEM178A TMEM47 TNFRSF4 TRIM2 TSPAN2 TSPO TUBA4A UACA UBE2Q2 UNC5B UTRN VEGFC WARS1 YPEL3 ZBTB38 ZEB1

Column: 41556_2022_866_MOESM4_ESM.xlsx-5-Unnamed_13
Caption: from nine patients with a neoplasm and nodal FL samples from ten patients (Fig. **1**)  Supplementary Tables 1–23
Genes (269): A2M ABCB1 ABCG2 ABHD17A ABI3 ACE ADAM10 ADAMTSL2 ADARB1 ADGRF5 AFAP1L1 AFDN AGRN AIF1L ALPL ANP32A APCDD1 APLP2 APOLD1 APP AQP1 ARHGAP29 ARHGAP5 ARHGDIB ARHGEF12 ARL15 ARRDC3 ASAP2 BCAP29 BMPR2 BTNL9 C1orf54 CA5B CABP1 CALCRL CALD1 CALM1 CAVIN3 CCDC3 CCND1 CCPG1 CD34 CD46 CD9 CDA CDH5 CLEC14A CLIC5 CMTM8 CNOT6L COL15A1 COL4A1 COL4A2 COMMD2 CRIP2 CTNNB1 CXCL12 CXCR4 CYB5R3 CYYR1 DAB2 DDIT4 DENND11 DGKD DGKH DHRS3 DLC1 DLL4 DOCK6 DOCK9 DUSP6 DYSF EDNRB EFCAB14 EFNA1 EFNB2 EHD4 EMCN EMP2 ENG ENTPD1 ESAM ESM1 ETS1 EVA1B EXOC3L2 F2RL3 FAM13C FAM167B FCHO2 FCN3 FDPS FKBP9 FLT1 FMNL3 FSCN1 FXYD6 FYN GALNT18 GAS6 GBP4 GJA1 GJA4 GNAI1 GNAS GNG11 GPRC5B GRAMD1A GRB10 GSN HECW2 HEG1 HES4 HIC1 HLX HOXD9 HSPG2 HTRA1 IGFBP3 IGFBP7 IL32 INSR IQCK ITGA1 ITGA6 ITGA8 ITGB1 ITIH5 ITM2A ITPRIPL2 IVNS1ABP JAG2 JAM3 JCAD JUP KCNN3 KDR KITLG KLHL5 KNOP1 LAMA4 LAMB1 LBH LEPROTL1 LGALS1 LIMCH1 LMO2 LPAR6 LRATD1 LSR MACF1 MAP1B MCF2L MECOM MEF2A MEF2C MGST3 MLEC MMP2 MTSS1 MYO10 MYO1B NAV1 NDST1 NDUFA12 NES NHERF2 NOTCH1 NOTCH4 NOX5 NREP NRP2 NUMB PCDH12 PCDH17 PDGFB PDGFD PIK3R3 PINK1 PKN1 PLCB1 PLEKHA1 PLK2 PLPP1 PLPP3 PLVAP PLXNA2 PLXND1 PODXL PPFIBP1 PPP1R14A PRDM1 PREX1 PRKCH PRSS23 PTP4A3 PTPN14 PTPRB PTPRE PTPRG RALGAPA1 RAMP2 RAPGEF1 RAPGEF2 RAPGEF4 RASGRF2 RASGRP3 RBP1 RCAN2 RFLNB RGCC RGS3 RNASE1 ROBO4 ROCK2 RUNDC3B SAT1 SEC14L1 SGK1 SHROOM4 SIPA1L2 SLC12A2 SLC14A1 SLC44A2 SLC6A6 SLCO2A1 SMIM10 SNX3 SOS1 SOX18 SOX4 SPARC SPG7 SPOCK2 SPRY4 SPTBN1 ST8SIA4 STC1 STC2 SYNE1 SYNPO TBC1D1 TCF15 TCF4 TCIM TIMP3 TM4SF18 TMEM150C TMEM184B TMEM204 TMEM47 TMEM88 TNFRSF4 TSC22D1 TSPAN13 TSPAN14 UACA UBE2J1 UNC5B UTRN VASH1 VEGFC VSIR VWA1 WWTR1 XAF1 YWHAH ZEB1 ZNF704

Column: 41556_2022_866_MOESM4_ESM.xlsx-5-Unnamed_19
Caption: from nine patients with a neoplasm and nodal FL samples from ten patients (Fig. **1**)  Supplementary Tables 1–23
Genes (202): ABTB1 ACKR3 ACTB ACTG1 ADGRF5 ADM AFAP1L1 ANGPTL2 APLNR APLP2 APOD ARHGAP18 ARHGAP29 ARHGEF7 BCL6B C1orf54 CALD1 CALM1 CASP7 CAV1 CCDC85B CCND1 CD276 CD34 CD93 CDC42EP5 CDH5 CHD7 CHST1 CHST15 CITED4 CKLF CLDN5 CLIC4 CMTM3 COL15A1 COL18A1 COL4A1 COL4A2 COLGALT1 CPM CREM CSGALNACT1 CTDSPL CTHRC1 CTNNBIP1 CXCR4 CYP46A1 DAPK2 DARS1 DBN1 DEGS1 DEPP1 DGKD DGKH DIPK1B DLL4 DOCK4 DOCK6 DOCK9 DRC11 DTNBP1 DYRK3 DYSF EFCAB14 EFNA1 EFNB1 EIF2B2 EMC8 EPN2 ERF ESAM ESM1 F2R F2RL3 FADS3 FAM43A FHL3 FILIP1 FMNL3 FSCN1 FXYD6 GNAI2 GNG11 GPIHBP1 GRK5 GRPEL2 GYPC HOMER3 HSPG2 IGFBP3 IL32 INKA1 INSR ITGA5 ITGA6 ITGB1 IVNS1ABP JCAD JUP KIT KLF6 KRT10 LAMA4 LAMB1 LAMC1 LBH LDHB LGALS1 LOX LPCAT2 LXN LY6H MAP1B MAP1S MAP4K3 MAP4K4 MARCKSL1 MBNL2 MCAM MGLL MLEC MMP2 MYH10 MYH9 MYO10 MYO1B N4BP3 NAV1 NDST1 NES NETO2 NEURL1B NIBAN1 NID1 NID2 NOTCH4 NREP NRIP1 NRP1 ODC1 PALD1 PCDH12 PDE4B PDGFA PDGFB PECAM1 PGF PHLDB1 PLEKHA1 PLS3 PLXND1 PPM1F PPP1R13B PRDM1 PRND PXDN RALA RAPGEF5 RASSF2 RGCC RGS3 RHOB RHOC RNF144A RNF152 ROBO4 S100A16 SEMA6B SH3BP5 SLC12A2 SLC27A3 SLC4A7 SLCO2B1 SMAD1 SMS SMTN SOX18 SOX4 SOX7 SPARC SPRY4 TCF4 TCIM TIPE1 TM4SF18 TMSB4X TNFRSF4 TP53I11 TSPAN15 TSPAN18 TUBA1A UBTD1 UNC5B USP31 UTP11 VASH1 VSIR WFS1 YES1 YWHAH YWHAQ

Column: 41556_2022_866_MOESM4_ESM.xlsx-5-Unnamed_25
Caption: from nine patients with a neoplasm and nodal FL samples from ten patients (Fig. **1**)  Supplementary Tables 1–23
Genes (104): A2M APLNR AQP1 ARHGAP18 ARHGAP29 ASS1 ATOH8 BTNL9 C11orf96 C1orf54 CA4 CARHSP1 CAVIN2 CCND1 CD200 CD300LG CD320 CD36 CD74 CETP COL15A1 CTSH CX3CL1 CYYR1 EDNRB EFNA1 EGFL7 EHD4 EMCN EPHX1 ESAM ETS1 EXOC3L2 F2RL3 FAM110D FAM13C FAM167B FCN3 FLT1 FXYD6 GIMAP7 GNG11 GPR146 GSN GYPC HLA-A HLA-C HLA-F IGFBP2 IGFBP4 INHBB INMT ITGA1 ITGA6 ITIH5 ITM2A ITM2B IVNS1ABP KANK3 KDR LCN6 LDB2 LPAR6 MCF2L MEF2C MGLL MLEC NAA38 NES NEURL1B NOSTRIN NRP1 OSBPL1A PCDH17 PIK3R3 PLAU PLCB1 PLPP1 PLPP3 PLVAP PRMT1 PRSS23 PSMB9 RAMP3 RBP7 RDX RFLNB RGCC SEC14L1 SELENOP SLCO2A1 SOX18 SPARC SPRY1 TCIM TM4SF18 TMEM204 TMEM88 TSC22D1 TSPAN13 TXNIP VAMP5 VSIR VWA1

Column: 41556_2022_866_MOESM4_ESM.xlsx-5-Unnamed_31
Caption: from nine patients with a neoplasm and nodal FL samples from ten patients (Fig. **1**)  Supplementary Tables 1–23
Genes (188): ADAMTS4 ADM AKAP12 APOLD1 AQP1 ATF3 ATF4 ATOH8 B3GNT5 BAG3 BCL3 BHLHE40 BRD2 BTG1 BTG2 BZW1 C11orf96 C2CD4B CA4 CARHSP1 CAVIN2 CCL2 CCNL1 CD36 CDC42EP4 CDKN1A CEBPD CFAP20 CKS2 CNN3 CSRNP1 CX3CL1 CYCS DDIT3 DDX21 DDX3X DDX5 DIS3 DNAJA1 DNAJB1 DNAJB6 DNTTIP2 DUSP5 EGR1 EGR3 EIF1 EIF1B EIF4A1 EIF5 ELOC EMP1 F2RL3 FABP4 FKBP5 FOS FOSB FTH1 FUS GADD45B GNAI3 GSN GTF2B GYPC H2AX H2AZ1 H3-3B HBEGF HERPUD1 HES1 HEXIM1 HNRNPA0 HNRNPAB HNRNPF HSP90AA1 HSP90AB1 HSPA1A HSPA1B HSPA8 HSPD1 HSPE1 HSPH1 ICAM1 ID2 ID3 IDI1 IER2 IER3 IER5 IER5L IFRD1 IGFBP4 INHBB INSIG1 INTS6 IRF1 JUN JUNB JUND KANK3 KDM6B KLF10 KLF4 LDHA LITAF MAFF MAP1LC3B MAT2A MCL1 MIDN MLF1 MSX1 MT1X MT2A MYC NAMPT NFKBIA NFKBIZ NOLC1 NUFIP2 ODC1 PABPC1 PCDH17 PCF11 PDLIM1 PHLDA1 PITPNC1 PLAU PNP PPP1R10 PPP1R15A PPP1R15B PRMT1 RAB5A RBBP6 RBP7 RCAN1 RGCC RGS16 RND1 RNF115 RSRP1 SEPHS2 SERPINH1 SERTAD1 SERTAD3 SFPQ SGK1 SLC25A25 SLC2A3 SLC3A2 SNAI1 SNRPB SOCS3 SOX17 SPRY1 SRSF2 SRSF3 SRSF5 SRSF7 STC1 STC2 TAMALIN THBD TIPARP TM4SF1 TMEM70 TNFRSF10D TRA2B TRIB1 TSC22D1 TUBA1B TUBA1C TUBB4B UBB UBC UBE2D3 UBE2S UGCG XBP1 YBX3 YME1L1 YRDC ZBTB16 ZC3HAV1 ZFAND2A ZFAND5 ZFP36 ZFP36L1

Column: 41556_2022_866_MOESM4_ESM.xlsx-5-Unnamed_37
Caption: from nine patients with a neoplasm and nodal FL samples from ten patients (Fig. **1**)  Supplementary Tables 1–23
Genes (282): ACKR1 ACTN1 ADAMTS4 ADIRF ANGPT2 ANKRD10 ANKRD65 AP2S1 ARHGAP26 ARL4C ARL5B ASPH ATF3 BACE2 BASP1 BIRC3 BMP2 C1orf21 C2CD4B C7 CARMIL1 CBX4 CCDC68 CCL14 CCL23 CCNI CCNL1 CD14 CD24 CDC42EP3 CDKN1A CDKN3 CEBPB CEBPD CEMIP2 CH25H CISD1 CKS2 CLDN15 CLEC7A CNIH1 CNKSR3 COTL1 CSF2RB CSRP2 CTHRC1 CTNNAL1 CTSC CTSS CTTNBP2 CXCL2 CXCL3 CYP1B1 CYTH1 CYTL1 DDX3X DDX5 DIXDC1 DNAJA1 DNAJB1 DNAJB4 DNASE1L3 DRC9 DUSP2 DUSP23 DUSP5 EEF1A1 EEF1B2 EGFLAM EGLN3 EGR1 EHD1 EIF1 EIF5 ELOC ENPP2 EPOP EVA1C FABP5 FAM241A FAM53C FKBP1A FOS FOSB FTL FUS G0S2 GABRA2 GADD45B GALNT1 GNG12 GTF2B GUCY1B1 H2AX HAPLN3 HES1 HIF1A HLA-DQA1 HNRNPC HNRNPF HSP90AA1 HSP90AB1 HSPA2 HSPA8 HSPB8 HSPD1 HSPH1 ICAM1 ICAM4 IDI1 IER3 IER5 IL1R1 IL2RG IL33 IL3RA ING1 INPP1 IRF1 JUN JUNB JUND KDM6B KIAA0040 KIT KLF10 KRT18 LACTB LDLR LIFR LIMS1 LITAF LRATD2 LRG1 LRRC1 LRRFIP2 LTF MADCAM1 MAFF MAP1LC3A MAP3K13 MAP3K8 MARCKS MCL1 MEOX1 MEOX2 MMRN1 MTHFD2 MYH11 MYRIP NACA NAMPT NARF NCEH1 NCOA7 NFKBIA NFKBID NFKBIZ NNMT NPC2 NPM1 NR2F1 NR2F2 NR4A2 NSUN6 NUPR1 ODC1 OLFM1 PABPC1 PDIA5 PDLIM1 PERP PHLDA1 PIM3 PLIN2 PLSCR1 PMAIP1 PNRC1 PPP1R10 PPP1R15A PRCP PRXL2A PTGDS PTGES RAB11FIP1 RAB13 RAB3C RAB5A RALGDS RARRES2 RBM8A RBP5 RCAN1 REL RELL1 RGS16 RHOU RND1 RPGR RSPO3 RSRP1 S100A13 SAT2 SDCBP SELE SELENOM SELP SERP1 SERPINB1 SERPINB9 SERTAD1 SERTAD3 SFPQ SFRP1 SH3BP5 SHC1 SLAMF1 SLC25A25 SLC2A3 SLC8A1 SMAD1 SMAP2 SNCA SNCG SOCS1 SOCS3 SOD2 SPARCL1 SPHK1 SPP1 SQSTM1 SRGAP1 SVIL TANK TESC TFPI TGFBR3 THBS1 THY1 TIFA TIMP1 TIPARP TLL1 TMEM176A TMEM176B TMEM70 TNC TNFAIP3 TNFAIP8 TNFRSF10B TNFRSF10D TNFSF10 TOMM5 TOP1 TPD52L1 TPT1 TRIB1 TRIM16 TSPAN7 TSPYL2 TYMP UBD UBE2D3 UBE2S UGCG UPP1 VCAM1 VMP1 WTAP XBP1 YBX3 YME1L1 YPEL2 YPEL5 ZBTB10 ZC3H12A ZC3HAV1 ZFAND5 ZFP36 ZFP36L1 ZNF267 ZNF385D
